Paper: PMC3909102
Source: Rummagene, which extracts columns of genes from supplementary tables. Genes are given as human symbols even where the study used another organism, and not in the table's order.

Column: pone.0087268.s002.xls-103GenlistZR-Basal_080609pclSor-Gene_symbol
Caption: **table S1**  Expression values for genes showing significantly different expression between cells with NDRG1 knock down versus ectopic over-expression of NDRG1. Columns A–E show symbol, name, Genbank Accession number, UniGene ID and Agilent ID, respectively, for each of the genes. Columns F-AD show the relative expression values in the cell populations indicated (header row) compared to the expression in its respective control. Log2 of the ratios of the colour intensity in the cells with altered NDRG1 expression versus the controls are given.(XLS)  Click here for additional data file
Genes (69): DOCK11, COPE, ATP23, NMB, KMO, NDRG1, NRCAM, CNTN1, PGBD1, SCGB2A2, SEC24D, SERPINA1, SDCCAG8, EIF3L, TMEM70, DNAJC12, CALML3, CDC42EP5, AZGP1, THBD, TFPI, TMPRSS3, APOLD1, INTS10, PIP, RP2, FZD5, CD47, TMEM132A, ARHGEF16, GOLM1, RASL11B, CMAS, MCAM, TRUB1, SRP54, TNIP1, ZNF426, KSR1, NFE2L3, AGMAT, NKAIN1, SSR3, CYC1, CLOCK, NECAP1, HSD17B2, ARL1, RPL6, HEXIM1, KYNU, ZNF552, CPS1, MGAT4C, APOD, RDH16, GSDMB, ITGA5, CKAP4, KGD4, PSMB9, TLR5, CCL28, SLC16A3, ETV6, HLA-DRB3, FBLN5, ASPHD1, MAEA

Column: pone.0087268.s003.xls-Gominer_complete-GO-term
Caption: **table S2**  Enriched gene ontology terms indentified by GoMiner analysis. Genes are listed alphabetically in the first column of the table. The header row gives the name of the GO category, sorted by increasing p-values. Categories with p-value above 0.005 are excluded. (+) indicates association with a GO category.(XLS)  Click here for additional data file
Genes (61): ETV6, HLA-DRB3, MGAT4C, KMO, CNTN1, RPL6, FBLN5, COPE, CDC42EP5, KSR1, CMAS, MCAM, CYC1, PIP, AGMAT, KYNU, PSMB9, RP2, AZGP1, NKAIN1, HEXIM1, APOLD1, TMEM70, NFE2L3, ZNF552, CPS1, NECAP1, ATP23, CD47, APOD, SERPINA1, TMPRSS3, NRCAM, SCGB2A2, HSD17B2, KGD4, ARL1, SLC16A3, PGBD1, ZNF426, CKAP4, ASPHD1, TMEM132A, CLOCK, FZD5, SDCCAG8, NMB, ITGA5, NDRG1, SSR3, SRP54, GOLM1, TLR5, CCL28, RDH16, MAEA, TNIP1, SEC24D, TFPI, THBD, INTS10
